Gene lists read by software from the paper's tables and supplementary files (Rummagene). Names were converted to human gene symbols, whatever the organism studied; row order is not kept.

Genes (7): ACTC1 MYBPC3 CAV3 GLA MYH6 CRYAB CSRP3
Column: pone.0028872.s001.pdf-0-ACTC1
Caption: (of these 13 non-synonymous and 58 synonymous) variations were found among 16 genes (Supporting **data S1**)  Gene variants identified in 31 index patients with familial ASDII.(PDF)  Click here for additional data file

Genes (9): TNNC1 MYL2 TNNI3 MYL3 TCAP MYH7 TPM1 TNNT2 PRKAG2
Column: pone.0028872.s001.pdf-1-MYH7

Genes (35): MYH11 MYO1A MYH4 MYH10 MYO7A MYO7B MYO5A MYO1D MYO6 MYH8 MYH13 MYH6 MYO1B MYH14 MYH3 MYO10 MYH7B MYO9B MYO1G MYO5B MYO1F MYO3B MYO1E MYO9A MYO5C MYO18B MYO15A MYH7 MYH15 MYH2 MYO18A MYO1C MYO1H MYH9 MYO3A
Column: pone.0028872.s003.pdf-0-MYH1
Caption: 37 human genes for myosin heavy chains plus four homologs of solved structure (Supporting **data S3**)  Database record identifiers and annotations of the 37 human genes for myosin heavy chains and of four homologs of solved structure.(PDF)  Click here for additional data file

Paper: PMC3237499
